Paper: PMC8247155
Source: Rummagene, which extracts columns of genes from supplementary tables. Genes are given as human symbols even where the study used another organism, and not in the table's order.

Column: 12920_2021_Article_1019.nxml--Gene
Caption: genes, in addition to the above mentioned five pathogenic or likely pathogenic mutations (Table **3**)  Rare variants observed in CMT-related genes from patients in the five Pakistani CMT familiesAmino acidKIF1BDSTMYH14SCN11ANTRK1NAGLUSCN10AARHGEF10TFGSETX
Genes (10): SETX DST NTRK1 ARHGEF10 KIF1B MYH14 SCN11A TFG SCN10A NAGLU
